Paper: PMC3041572
Source: Rummagene, which extracts columns of genes from supplementary tables. Genes are given as human symbols even where the study used another organism, and not in the table's order.

Column: amia-s2009-74.nxml--Criteria; amia-s2009-74.nxml--Unnamed_0
Caption: S has been standardized using equation 1. Then we built the comparison matrix C (**Table 2**)  Comparison matrix CC1C2C3C4C5C6C7
Genes (6): C7, C5, C6, C3, C4A, C2
